Paper: PMC12589747
Gene lists read by software from the paper's tables and supplementary files (Rummagene). Names were converted to human gene symbols, whatever the organism studied; row order is not kept.

Column: 12672_2025_Article_3822.nxml-Table_3-gene_signaling_pathway
Genes (5): ARF1 HAX1 MIF SH3GL2 UIMC1
